Source: Rummagene, which extracts columns of genes from supplementary tables. Genes are given as human symbols even where the study used another organism, and not in the table's order.

Genes (584): SF3B3 MATK ENO2 WDR18 AOAH NAA25 PPP1R14B PLD4 PHKA1 H2AZ2 FAM13A NT5DC1 KDM6A CHD3 PCCA CTSF RPS3 LRATD2 QSER1 ZNF711 RAD54L NRIP1 ATP6V0A2 NLRC3 ALCAM SLC40A1 TMEM106C NAPG SELENOI RPL6 EEF1G UHRF1 ZNF385A MTERF2 TAF1D CLK4 MYO1B PLS3 ANKRA2 USP46 TNPO1 TFR2 PALD1 ZDHHC13 USP45 LRRC20 CACYBP FBL CRY1 WASF3 LSP1 BCL7A ATP13A2 VILL RDX OGG1 FBXO7 CACNB3 LGALS8 ARRDC2 RNF138 TSEN54 ARHGAP21 GPRC5C MAGED1 NPM3 PRDX4 PREP MYB GTF2H2 DNAH14 CAPRIN2 HMGA1 NIPAL2 MAN2A2 CTDSPL MLC1 ABCA2 METTL15 ATP8B2 ZFAND1 SAMM50 BLVRB DNMT3B PSMD3 SLC25A26 SLC41A1 FRMD6 POGLUT2 SYCP2 SHMT1 RFTN1 UBB LMCD1 GOLGA8B GPBP1 SNX10 WDR62 HLTF CEP104 TBC1D31 RPS29 MPI RPL18A SLC10A4 UBR2 SLC30A3 CHLSN PHYH HELLS RNF145 SNX16 HDAC10 ZNF746 KTN1 TIMM21 TSPAN32 POLE2 CNKSR3 KHDRBS3 TLN1 MAML1 PROS1 IFI16 CD109 LTBP4 PRKCQ REEP6 RPLP0 TPCN2 TPT1 ABCA7 GHITM ANGPT1 TAOK1 NHSL1 MSI2 SNRPD1 GFER RPL11 ANKS6 MTMR8 ATAD5 ZRANB1 PANK1 EED LRP6 CTSW MPHOSPH6 MYO9B HECTD4 XRCC6 KANSL3 COL4A5 NBPF26 VPS13C ULK3 PIH1D1 FNBP1L GOLM1 SNX9 RPSA TCOF1 STARD4 CCDC34 IL12RB2 PLD1 BAG3 ATP8A1 MMD PTMS GPC2 CD59 COL18A1 LAPTM4B NSMCE2 TFB1M BTAF1 PRXL2A USP10 OTUD4 EIF2S3 SCP2 JUP TMEM38B SMC4 SLC48A1 FADS2 NUCB2 GHDC DOCK10 WRN OCIAD2 FBXO21 PRIM1 CTHRC1 DLG1 ATRX RXRA GSTA4 CCDC88A EIF4G3 RPS24 PRTFDC1 ARHGAP12 PDE7A ITGAV ZCCHC2 TMEM163 ZNF420 TFRC C12orf43 ADGRL1 MCCC1 DCP2 TMSB15A FRA10AC1 P3H3 CDC27 NACA GNA11 TOM1L1 PLOD2 PRKCI EIF3G ICAM3 SH3BP2 GCLM CLIP2 LETMD1 CCDC137 PIM2 PPAT TMEM183A PDLIM2 CPNE3 RPS11 CRYL1 VSIR MSLN CYTH4 CCNB1IP1 RABGAP1 YEATS2 QTRT1 SNTB1 TPM4 GBGT1 PALS2 TBC1D4 C11orf21 ZBTB11 PLBD2 NRN1 RPS7 ATP2B4 WDR55 ST7 ARHGEF9 GSKIP SLC16A2 PSEN2 BAHCC1 ACACB PHGDH NT5C3A MALT1 PWWP3A HSPA4L CD82 ACSF3 FANCI TRIP6 PTPRM RPL5 AKR1B1 PCF11 CAST LMO4 PAK1 SEMA4C ITPA SLC15A4 EBPL PC NUF2 WDR91 DSG2 ACOT11 GCFC2 MKI67 RPL3 PTK2 FGFR1OP2 RPL35A DYNLT5 DOK4 GPR162 PAWR TBC1D16 INTS1 CBX6 DENND3 EPHB4 ERMP1 MLLT3 AIF1 UPF3A PRRT3 TMEM144 TERT KCTD17 ADCY3 CMTM8 RPL7 TRIM65 HBP1 RUNX3 CABLES1 RPL34 RPL13A KAT6B HDGFL2 TMEM14B SIMC1 KAT14 SUGCT PGM3 E2F5 LYSMD2 RPS12 CES3 EFHD2 FZD6 PECAM1 DICER1 CYB5A TSPAN13 ARMCX1 RIF1 PRPF39 VPS13A NRP1 ZEB1 TPCN1 GAPDH HMGA2 UTP20 CGREF1 POLQ TARBP1 ARL9 SCAMP5 CEP57 C2CD5 ASRGL1 ADCY7 APP ADGRG5 TPI1 HADHB HNRNPA3 MINPP1 RPS2 ABLIM1 ERBIN JAM3 STX16 SLC25A4 TMEM45A CLGN ENOSF1 EPOR SELL NAP1L1 CMBL SLAIN1 OXCT1 STAMBPL1 PIK3C3 NOTCH2 ADARB1 PPP2R5E VIRMA ALAD UBE2L3 LPIN1 MINDY3 RPL14 GSTM4 SLC16A7 ARSG KRIT1 EIF4B MCUB CEP135 RPS6 DLK1 TRPV2 MLF1 ACBD3 ST6GALNAC4 RUFY3 USP6NL SLA HDGFL3 SPATS2 PPFIA3 RSBN1 NINJ1 TUBB4A ANXA5 INPP5A NAA50 RFC1 PRKD3 GUF1 SMAD3 PTPN22 PTPN13 CAPN2 PEDS1-UBE2V1 SMC3 C19orf38 GPHN FN3K RSPRY1 GPT2 GABPB1 ERO1B ARHGAP32 ALDH7A1 MCOLN2 EEF1A1 FASN RACGAP1 MRC2 ANKH ZNG1F GSTO1 PEX14 MMP14 MUTYH MED14 AADAT MRPL42 PRKCH TMSB4X WDR45B FH SUCLG2 BRIP1 SCD PPP1R12C NPAS1 PPFIBP1 IP6K1 FERMT1 RAPGEF2 PER3 FOXRED2 FAM13B GGT7 COX6C YES1 HERC1 SPNS3 SH3TC1 P4HA2 SLC29A2 RAB27B CRTC3 LAT2 GCAT PDIA3 SLC3A2 PBK NEDD4L TMEM92 NR1D2 HNRNPA2B1 ELAPOR2 CD300A SFXN1 PIR FMNL3 WDR54 SLC22A5 RPL7A SH2D3C SMCHD1 EDRF1 ZDHHC11 TMEM106B NUP50 PYGO1 BIVM NAA35 KNSTRN HMGN5 ZNF827 KDM2B BRWD1 GCN1 RPS8 MMS22L IGF2BP3 SLC16A10 THUMPD2 SMG1 SLC45A4 CENPE NASP PCBP4 FADS1 CDH2 EIF5A GGH ARHGAP22 DHRS9 LRBA ELP1 BEND4 NT5DC2 ELK3 SSX2IP LAMTOR4 SLU7 RIOX2 TJP2 STAG1 MACF1 MSMO1 TNS1 HMGB3 CA8 EML4 CALR CARD19 DDX10 VWCE COX7C ECHDC2 EDEM3 COG3 CCDC91 WDFY4 NECTIN1 FAM221A CCDC102A PRMT2IP CASKIN2 SESN3 ALKBH2 STAG3 AKAP1 BIN1 TDRKH RECK CAND1 SLAMF8 SLC25A23 RPL37 DIAPH2 EVL ELN SLC19A2 LIN28B SNX1 PORCN TXNDC16 RBBP4 HTRA3 ECSIT LDLR ORC1 CAPG CRISPLD1 NECTIN2 TPM2 TSLIG1 HMCES BAG2 GPAT2
Column: 41467_2020_20848_MOESM12_ESM.xlsx-Supplementary_Data_9-Unnamed_41
Caption: analyzed RNA-Seq data from normal CD34-positive cells obtained from human bone marrow (GSE102881, GSE111085, GSE6356**9**)  Supplementary Data 9

Genes (628): HTATIP2 LIMS1 CLEC5A MAN1A1 CLPTM1L ZNF230 PDE8A DBI NAT1 MACROD2 RAB27A HNRNPL SUCNR1 NPM1 JKAMP PUM1 ST18 PLD1 FAM204A GPN3 IPCEF1 AP1B1 PXK BSDC1 CCNQ IMPDH1 LSM7 DNAJC19 BTK PDS5A SLC2A3 SLC25A24 CSRP2 NRBP1 AFAP1 TBX1 TRIM54 GAPT SMAD6 TAF13 STYXL2 PLXNB1 MCL1 ZNF467 CCNY GATM CD151 ARHGEF12 ADAR ARFGAP1 AKIP1 CEACAM6 RAB18 M1AP C1D PSIP1 ZNF226 AGK ARL2 ELANE RPS27A MUC19 SLC9D1 PRRT4 UBE2J1 PTPN7 TGM5 KDM4B ARMC5 TANGO2 MKNK2 NPTN CNN2 KDM5A PDIA3 AFDN WIPF1 SAT1 PSMA1 ZNF655 TLE3 DPP3 PIWIL4 TRIO MPO SLC38A12 ARHGDIB TRPM2 DDX50 ZNF473 ECT2 CDR2 CD58 CRIP1 MXI1 LRRK1 TSPOAP1 ARHGAP25 SLC45A3 IL13RA1 RAB5B MYO15B HYLS1 MEIS2 ITGA6 JUP ASTE1 IPO7 CD200 TRIM71 BAIAP2 RPL30 SHC1 RAB7B RUNX1T1 SDHA FGR CUL1 C18orf32 ARF1 NPW PLEKHG3 GALNT7 SLCO4A1 CERS1 ACP3 UBA3 CLMB PIGO IRAK4 HSD17B11 MED8 PRAG1 OTULINL ERLIN1 RPS6KA4 S100A11 AUP1 ABCD1 ATP11A ABTB1 CPD ELF1 GOLIM4 TRIM21 RAB6A PAPSS2 PNP PTGES3 PRKCA FBXO6 CA2 TSC1 ARHGEF40 DLGAP3 ADAM15 SIGLEC12 FHIP1B SH3BP2 EIF2S3 RPL7 CCNG1 KLC1 STX2 GLUD1 KIF21A RBM48 GNG7 UGP2 SYNGR1 TTC3 BHLHE40 DOCK6 CSNK2A1 VEGFA MICALL2 STYX FCGR1A HDAC4 EFR3A KCTD5 ALAS1 SFMBT2 UBE2I TNNT1 NSFL1C BLTP3B ATRN NUMA1 CSF1R RASSF4 GPI RNASEK MANEAL SLC36A1 TLK2 SNRPG LDHA SLC35B1 RIN1 TEX30 ENTPD1 ADRM1 HOMER2 ZNF3 CANX VLDLR NADK CD99 CTNNB1 UCHL5 RETN GNS ECM1 HCST HYAL3 RNASE2 AMZ2 COP1 NFIX RPS25 SERPINB10 DISC1 HLA-C SFR1 NUP50 GRK5 MORF4L1 FYB1 STAC3 DEPDC5 PTH2R RPL13 CCNT2 RCAN1 CPNE2 MDFI ICAM1 CTSA RAB44 IL1RAP MKNK1 PPM1B DGKG RAB31 TENT5A ZBTB7B COL23A1 SDF2 KLRG2 UBL3 PPCS DOCK11 NFIC XPOT LTV1 REEP4 NCSTN PCBP4 DENND3 DUSP2 PNO1 SLC31A2 GABPA PLAU CYRIB ZNF274 RPL23A ZDHHC12 RPL36 RBMX2 CPNE7 HMGN1 RTN3 REEP5 SUMO2 DENND10 MS4A3 ANXA3 HMGN3 DRG1 ASIC1 CLEC12A TRAPPC1 PYGL THAP12 ALS2CL GOLGA8N PPIH DYSF PRR13 SHISAL2A LUZP1 PLIN2 MRTO4 CD69 TMIE ZNF16 FLT3 ANXA2 ERAP2 TAGAP TMEM71 GOLGA8O SFXN4 CASS4 KLF6 GMIP PLPPR3 TIMP2 TRIB3 P2RY2 ZFAT TANK MYO18A RHEX IL17RA SPI1 P4HB KDM5B TBC1D14 ARAP1 TCEA3 FAM107B GNPDA2 PAG1 AGMAT RAB22A STK10 RAB6B PDE3B EGFL7 FBN2 PALM CLEC4D ZNF516 RPL27A OLFM4 RPL36A PIM3 MIER2 CFP PEX5 DOC2A STAP1 HOMER3 HSP90B1 PITPNM1 UBE2K RPTOR DRC8 NKG7 VSIG4 N4BP2L2 PDE4A TUBB6 SIPA1L2 NDRG1 GSN IGF2R CACNA2D4 PRDM8 ADAM10 MYO18B BPI SUPT5H NETO2 UBTD1 STAR ZC3H13 ST3GAL6 TMEM9B PLK3 CAPZA2 LOXL3 FLVCR2 ARL4A TSC22D4 NHERF2 MRPL3 NSRP1 UBASH3B PTPN11 DNAJB14 F13A1 CD180 ARC RPL18A AGTRAP CD96 PTGES3L-AARSD1 UBE2E2 TPRKB PAFAH2 GPA33 TRIB1 SNX11 RPL7A MSN CD83 PHF20L1 TIGAR CLEC11A DPH3 JDP2 FUOM SIRPA SLCO4C1 PDK1 ARPC1A FGFR1 SEPTIN7 CSTA MIB2 DCAF6 SARNP GNPTAB ANTXR2 PLB1 TIPARP CASP8 MACROH2A1 RELL1 SCUBE1 AK2 RGCC ADAP1 RARS2 CCNE1 S100A9 APAF1 ADGRB1 CENPC E2F3 CD46 HCK ANKRD22 SAMHD1 MAK16 ZNF184 CDC42 BRMS1L FNDC3B MILR1 SRPK2 NIBAN1 COIL PDAP1 ALS2 PLCG1 HNRNPC NDUFS5 SLC22A16 ACBD5 GTSF1 NAMPT CCNL1 PTGER4 HPGDS GCA PCSK6 EGLN1 CST7 SNAPC5 NXF3 HMSD DSC2 MTERF1 SRGN MAN2B1 TSKS SLC25A1 JARID2 STRADA PLAUR ELL GFI1 EIF2B5 TM6SF1 CDKN2C DGAT2 IQGAP1 CTSZ NRXN2 CTSC DUSP6 ATF7-NPFF RABL6 TMA16 EIF5A2 MGAT5 NFRKB CALR NABP1 ATG7 GPR160 CORO1A ADAMTSL4 SFMBT1 MYO1F USP32 SREK1IP1 ZRANB2 HNRNPH1 ITGB4 PTK2B IP6K2 DYNLT1 LYZ EMILIN2 DGKZ PSMD4 CENPN EVC2 SUN2 PARP8 HK2 DYNC1I2 ZBTB47 RPS3A SLC22A4 ZCCHC9 MGST1 GRPEL1 MRPL33 MAP3K1 ALDH3B1 HSPE1 SON PDLIM1 NCF2 ARRDC3 IFI16 TMEM131L MAT2A TPK1 WSB1 ANP32E RCOR3 AAR2 CLEC4E SLC2A5 TRAM1 MAGED2 THOC2 SH3PXD2A DNM1 PTEN RPS17 PSRC1 SNRPD1 SCPEP1 UBE2E3 SUMO1 SLC35H1 PGS1 BIK PPP1R27 VPS37B WT1 PON2 ZNF57 CTSH ITGB1 CHORDC1 VDAC2 SAP30 CXCL8 TLE5 UBE2L3 LYST ORAI2 IGSF10 COX19 KLF11 CD244 RREB1 SLC16A3 PTPRA TM7SF3 COL9A2 TRAPPC2 TATDN1 ATP5MK NDUFV2 DBF4 TSN SLC28A3 RASSF3 LAMC3 AIF1L EVC CGAS MS4A6E ST14 LMO2 GNPDA1 SERPINB8 PSD3 TMX2 PTPN18 MYLIP SERINC5 ITGA4 RNF220 S100B PTCD3 GADD45B THAP7 ADGRE5 SHANK1 CSF3R RBM25 NCOA7 RPLP0 SEPTIN9 TPT1 PSMB7 LRP3 DLL3 COCH CEACAM4 TSLIG1 PTBP1 TYROBP STOM RNF157 DEPDC7
Column: 41467_2020_20848_MOESM12_ESM.xlsx-Supplementary_Data_9-Unnamed_48
Caption: analyzed RNA-Seq data from normal CD34-positive cells obtained from human bone marrow (GSE102881, GSE111085, GSE6356**9**)  Supplementary Data 9

Genes (19): OLIG1 HNRNPDL CEBPA USB1 HNRNPLL SRPK1 LIMS1 SRSF7 ERN1 ZBTB16 RBM28 RBFOX2 GAPDH ZFP36L1 AFF2 HNRNPR YBX1 RPS6KA1 ZFP36L2
Column: 41467_2020_20848_MOESM17_ESM.xlsx-Supplementary_Data_14-Supplementary_Data_14_List_of_primers_for_the_qPCR-based_analysis_of_gene_expression; 41467_2020_20848_MOESM17_ESM.xlsx-Supplementary_Data_14-Unnamed_1
Caption: according to the manufacturer’s protocol. All the primers (Supplementary Data 8 and Supplementary Data **14**)  Supplementary Data 14

Genes (258): FTH1 KLF7 ANP32A TLE5 GOLGA8B MIX23 RGPD5 UROD ARHGEF1 RNF141 POLR2B DDX5 SUPT5H EIF3M HNRNPC UHRF1 LDHA PABPC4 BOP1 TPM4 MARCHF6 THG1L EIF4B DCXR ATP2C1 CCDC88C PICALM ZFYVE16 MAEA STING1 CTNNBIP1 CACNA2D4 TXK IP6K2 ARID3A LGALS9 DDB1 WAPL NASP ATP5IF1 DAXX FBXO38 GSDMD VAV1 CSF1R RPL4 CCM2 EEF2 CUTC NDUFAF3 RPL14 MCRIP1 XPOT ERH SEPTIN9 RPL38 EHD1 PARVG TRA2B GNAS RPS6KA1 EMP3 FDFT1 PWP2 TPM3 TCF3 RPL10A RGPD8 WIPF1 ALG3 LTO1 ENO1 AMPD3 RPL27A TBCD NBPF26 ARHGDIB PHTF1 ST7L MYO10 PPP1CA GPX1 TPT1 KIT STAT5A SPIDR LYL1 ALDOA CD44 FXR1 MDK CCDC81 EIF5A ZNF207 PSME2 DGKG NOMO2 CBFA2T3 MTX1 FCGRT CTBP1 MAPRE2 ST18 RPS19BP1 CPM HDLBP BSG HSPA9 PSMB7 CMIP MTSS1 GCN1 PKN1 NBPF19 AEBP2 CFL1 PSME3IP1 XYLB NMB CASP10 ZNG1B HSPE1 TSPAN9 ZNF804A PJA2 RPLP0 INO80C TTC33 AP1S2 H2AZ2 GPRC5C GATAD2A ADGRB1 APEH LYRM4 PABPC1 SNRPA1 TRMT10B RGS14 BDH1 MYL12B ATP8B4 HERC2 RPS25 AATF TOP2A RAB8A LPO FSTL3 B2M ABCA7 RPL18 LIMS1 SEMA4D GIMAP6 STXBP5L CAMKK2 LPCAT1 OXA1L SH3BP2 PISD DLST CSF3R ACSM3 GRK2 PNP SUN1 NBPF12 ATP5F1B SPNS3 SIK1 GPAA1 RPS6 BAHCC1 SBNO2 RNF123 PHRF1 SRP72 ABLIM1 SUB1 ATP5MC3 RNF220 RPTOR UBR4 RPS6KA4 GCNT1 IL17RA CD63 GYPC NDUFB9 NLRC5 ANXA2 CMC1 SMG8 ENTPD1 DGKZ STXBP3 RPL37A CELF2 TADA3 AIF1 EIF3F GAPDH NADK PC FAM76B MAP4K4 RPL37 PSMA5 TFAM BRD7 ARFGAP1 IFI16 PSAP TUBA1A HSPD1 AP2A1 BBS2 UXS1 TAFA2 EIF4G2 RPL8 TESC SERF2 CKS1B HEXA CALM2 ACAT1 MDH2 FKBP15 ATP7B STAT2 TNFRSF1A IRF8 FAHD2B PYGL PNKD ITGA5 ATG16L2 AP2M1 SPC25 CABIN1 SUN2 PPP6R1 GPI ARHGEF6 RPL32 PKM TRERF1 LDHB NPIPB13 FARSA GRB2 ATG7 EFNB2 SLC5A6 TOP2B FAM194C
Column: 41467_2020_20848_MOESM9_ESM.xlsx-Supplementary_Data_6-Unnamed_1
Caption: the Kasumi-1 transcriptome following RUNX1/RUNX1T1 knockdown (Fig. 1e, f; Supplementary Fig. 1j; Supplementary Data **6**)  Supplementary Data 6

Genes (55): BCAS2 OGG1 MEF2C HNRNPA2B1 ZFP36 C1QBP SNRPD1 EIF4E DDX47 RBM28 PUF60 MBNL1 BASP1 AHNAK AGO2 DCPS POLR2E RPS17 HIPK1 HNRNPDL RPL36 ZFP36L1 AFF2 PSME4 PIN1 SETX SRPK1 PCBP2 RPL14 DYRK1A EXOSC5 HNRNPR RPL37A TRIM24 PRP4K GATAD2A RPL29 EAF2 SON PAIP1 ERN1 RPL13 RBFOX2 IFI16 USB1 ZBTB16 PSIP1 ZMIZ1 GLI3 NRIP1 YBX1 POLR2G THOC5 ZFP36L2 HNRNPLL
Column: 41467_2020_20848_MOESM7_ESM.xlsx-Supplementary_Data_4-Unnamed_1; 41467_2020_20848_MOESM14_ESM.xlsx-Supplementary_Data_11-Unnamed_1
Caption: subject to alternative splicing and splice variants (false discovery rate adjusted p-value or q-value, **4**)  Supplementary Data 4

Genes (56): BCAS2 ERN1 RPS17 PUF60 SNRPD1 DDX47 ZFP36L1 GLI3 POLR2E PCBP2 SCNM1 HNRNPR ZFP36 RPL13 ZMIZ1 SETX HNRNPA2B1 DCPS ZBTB16 POLR2G RPL29 EAF2 HIPK1 HNRNPDL USB1 PAIP1 TRIM24 SRPK1 RPL37A EXOSC5 HNRNPLL DYRK1A AHNAK ZFP36L2 C1QBP PSME4 AGO2 RPL14 PSIP1 RBFOX2 PRP4K RPL36 MBNL1 SON PIN1 OGG1 NRIP1 RBM28 YBX1 AFF2 THOC5 BASP1 GATAD2A EIF4E MEF2C IFI16
Column: 41467_2020_20848_MOESM7_ESM.xlsx-Supplementary_Data_4-Unnamed_2; 41467_2020_20848_MOESM14_ESM.xlsx-Supplementary_Data_11-Unnamed_2
Caption: subject to alternative splicing and splice variants (false discovery rate adjusted p-value or q-value, **4**)  Supplementary Data 4

Genes (2139): NEIL1 YARS2 CTIF UBA7 NSUN5 SLC10A3 PRKCSH OAZ1 NDUFS2 EEF1A1 NT5C3B FAM111A CLK1 CCDC137 AVL9 RPRD1A NPR3 DYNC1LI1 HSPD1 E2F1 CRELD1 NOP56 ACP6 ZFTA DLGAP4 TBX1 SPPL2B PRRC2C OVOL2 NUDT17 MORF4L2 RPS8 NUCLEOLIN MEX3A MTRR SLC35E1 ZBTB44 MAN2C1 CSF3R OCIAD1 SLC25A37 ZC3H11A ASXL2 ZGPAT SLAMF8 TULP3 RASGRP4 WDR45B KRIT1 RAD54L SCAND1 EIF3G ATP2A3 TTF2 ADPGK SLC7A6 SIPA1 TKFC TIMM23B RBM4 RNASET2 ACTB MCRIP1 RSBN1 ZFC3H1 CIB1 CCNG1 MBD5 TRIM33 LRP10 GNB1 MBD6 RPS3A TMEM168 MMS19 VAMP1 CUL7 INTS11 TIMP2 TCF3 ATP5PF FZR1 PEX16 TES OSGEPL1 SLC48A1 POLR2E RPS6KL1 PABPC1 WDR18 ARL13B DOK4 COX6C RPS3 PXK MRPL19 REPIN1 NCBP3 C14orf93 NCBP2 AMZ2 HK2 HNRNPH1 RBM39 GMPR2 SLC25A39 CEP350 AHCYL2 AP1G2 IL11RA ARFGEF1 SIL1 CDC42SE2 WDR6 KLHL35 CSK MUC19 CBX3 AKAP1 HEXD ANTXR2 EIF4G1 PIH1D1 ALG1L2 SIMC1 COPS7B GRAMD1A ZNF775 SYNGR1 LPO SLC12A6 NGRN SNRNP70 POLL CALU STIM2 PARP10 NDUFS3 PLEKHG2 POFUT1 GPATCH2L TWNK CTDSPL KCNAB2 ATAD3B DDX5 CLIC4 WDR83 PABIR2 DUSP3 ZNF746 BRWD1 FBXO33 LYL1 IPCEF1 LUC7L2 GPAA1 CSNK1D SNRPA1 RPS23 ZNF629 ALKBH7 AMPD3 CCSER1 AKT1 MYLIP DCUN1D4 PPP1R12C MED13L ACIN1 PRRT4 METTL2B LY75 NSD2 DPAGT1 MYO9B SLC2A3 LUC7L3 ARSA SAP30BP PSMB7 PRSS21 PIGK HNRNPK GUK1 HMGB1 HAUS4 CDK6 ELOB GPX4 TMEM138 RPL10 MAN2A2 XRCC3 FANCL ZFAND5 JUP IRAK1 ING5 RHBDD3 STAP1 RSRP1 TTI1 SLC16A3 SCML2 SNRPE C11orf21 DYNLL1 REEP6 UBE2D2 TK1 KMT2B TLE3 MLEC COPB2 GPC2 AUP1 CLDN15 MTX1 KIF18B EVL RPS15A ANKLE1 REX1BD TGOLN2 CCNG2 DUT SLC2A5 HERPUD2 ZNF184 PRKAR2A PLXND1 AADAT GALT MLC1 HIBCH TRERF1 ACTR1B RHOT2 MBD1 KLC1 CKLF-CMTM1 IMP4 SLC35B2 SMIM24 RPS10-NUDT3 GCN1 RPL9 NAP1L1 SLC26A6 PGS1 SERPINH1 TRIM56 TMEM128 PRR14L RPL8 RNF31 SNX1 TMC6 RPS10 SON SLC25A28 RPL13A KIF22 MEX3D TBC1D10C TPI1 HYOU1 RPL22 CD69 RNF10 VPS28 WBP1 RAB11B PRR13 TAF7 H2AZ1 SAMD4B TMEM86B ARRDC2 RUVBL2 PSMB4 CELF1 NPEPPS CCDC86 HDGF RCCD1 TBCB CSE1L CANX BLTP2 EOLA1 ZNF776 CCDC57 CTNNB1 SAMD1 OXA1L RCC2 GCA CCDC14 BORCS7 CES2 TSPAN9 NOP2 ATL2 DENND3 PKN2 NME2 CHPF2 EIF5B HMBOX1 DDIT3 TMUB2 CXXC1 ZNF266 PTDSS1 DHX8 OGT GNAS GEMIN4 TRMU REV1 RHEX GGPS1 NKAPD1 DENND5A ANAPC2 EBP GCDH MARK3 CKB ABCA2 RUVBL1 NCLN ZNF512 CYB561 ANPEP LSM14B STAT2 C11orf24 FYRD1 ASXL1 YME1L1 CORO1A SEPTIN6 SMIM7 ZMAT1 IQSEC3 ATP1A1 FNBP1L UBL7 LRRC14 MEPCE POMGNT1 INO80 PML IFT20 BRAT1 HUWE1 C8orf82 DUS1L RAF1 ACTR1A CLDND1 NXF3 CACTIN TRIM47 SLC39A9 ESD TGIF1 INTS6 DVL3 ARFRP1 AKAP8 PARP2 AK2 SCAF8 MRPS30 ADAM15 METTL3 SMARCC2 PPM1G ARHGAP10 CORO1C ULK3 NUP85 DDHD2 IRAK4 EZH2 MLKL ARMCX6 CHTF8 TMEM259 BPTF RBM25 LRP6 DHX15 MPRIP RNF169 NICN1 AKAP13 MAP2K2 TMEM87A FIP1L1 SPRED2 TMEM131 AEBP2 LRP8 AGAP6 TPT1 QSOX1 BOP1 ZNF101 TTLL3 ASIC1 PTPN2 PLK3 TRAPPC11 TMEM41B EIF2AK1 L3HYPDH RPS24 MATK POLN NDUFV1 APOBEC3G KLC4 VPS29 PIGO RAB7B ABHD17A POM121 ANKRD11 SHANK1 ATXN2L MED1 SCMH1 SPG11 ROMO1 R3HCC1 CNPY3 COLGALT1 GATD1 RPS2 RPL37 KIT FTSJ3 SLC9A3 TSPAN32 SYTL1 MFN2 ZFP36L1 CIRBP ACADM MLF2 PRPF38B ARL16 RAD23B SLC12A9 HNRNPDL METTL25B MCM2 PABPC4 XPNPEP1 GANAB STX10 TRA2A RPS4X ZNF273 LPCAT4 FLVCR2 ASPHD1 SYNCRIP HNRNPC SRSF11 PSMC5 PCGF1 GPN2 LNX1 AGTRAP DHRS1 PPIL2 ARHGEF2 YWHAZ EML2 AGO4 ATP5MC3 GGA2 ZNF316 DSE FUOM PARVG LMNB1 LPAR2 THUMPD1 LOXL3 DYNC1LI2 KCTD17 ICAM5 SLC68A1 STAG3 CCAR1 MAPK12 PAN2 PHKG2 PRPF40A BIVM-ERCC5 SATB2 BCL2L12 IFT27 PEX19 DONSON GGA1 IFFO1 FHL3 ZC3HAV1L TMEM120B RPL15 DDOST PABPC1L SEC61B PHF12 SORD MYO15B INTS15 BEND4 RREB1 PTOV1 RPS29 ZDHHC7 PDK1 U2AF1L4 DHX30 FASTK ACSS1 NDUFS8 OSGEP MTA2 FADS2 GLG1 ODC1 MACROH2A1 NFKBIB ZNF589 AP4B1 RABL6 MAN1A1 ARHGAP35 ARHGAP30 TMEM94 SAYSD1 VAMP8 UROD PHF7 FADS1 ZNF207 ARHGAP9 HPS4 CSNK1A1 TRIM21 RNF213 SELENOW ITPRID2 SENP5 STXBP5 PHAF1 TOR1B MRPL43 RBMX OTUB1 TRMT13 LARS1 EIF4E2 EIF6 PHC3 TRABD2A MIER1 RBBP6 CPSF4 MTA1 ARRDC1 SLC29A1 FUBP1 POLD1 AFMID TBC1D9B CUL5 CDK5RAP3 FLAD1 PDLIM7 RBM12B TTN HNRNPL SEC31A LMF2 RSAD1 BAP1 SIGIRR IL2RG RPS12 C1QTNF4 ORAI3 HAX1 TENT2 SRSF6 SUN2 FERMT3 TAF1C TXNDC12 TKT PAICS NCBP1 COL9A2 MATR3 RPL36A CARD8 IDH3G SLC39A4 DHCR7 SEPTIN5 ZNF561 ABCF2 GET4 ILF2 CANT1 INPPL1 SSNA1 HNRNPA2B1 PDHA1 NFKBIE SH3BGRL3 WDR47 CDK17 TFRC DNMT1 XIAP FXR1 CSNK1E NFIX SLC35A5 TNK2 MOGS NETO2 MCM3AP SLC45A4 EDEM3 PHB2 ZDHHC8 SEPTIN2 RPL31 FYCO1 SLC11A2 PKN1 SLC38A2 DENND4B EXOSC7 LAMTOR5 QTRT1 SERF2 PPP2R3C BOLA1 ABHD12B ZNF202 DNA2 ZNF513 DPCD ADAR ZNF276 ASB13 GBA2 P3H1 PLXNB1 LETMD1 HNRNPM ANXA9 EIF4A1 CIAO3 PROSER3 TAF15 RNF34 POLG CCT4 UQCRH RBM6 PSMD11 ANKRD13B WRAP73 FBXO41 FBXL19 MFSD11 THEM6 GOLGA4 U2AF1 MILR1 UNC13D DAZAP2 TYMS EHBP1 FIGNL1 NUP62 KIAA2013 ADRM1 BRD9 RNF32 SLC25A51 ATP2A2 GCFC2 LRRC8D HSP90B1 CENPE FUS ARMH4 LONP2 SHANK3 EYS MRPL16 TBC1D20 HAUS5 RASAL3 TSLIG2 UNC93B1 RNF207 BCS1L THYN1 PSMG1 CPSF6 JRK TTI2 DYRK1A C1orf159 HMGN3 TM2D2 RFNG GRN ARMC5 VDAC3 ENTPD6 FAH RNF44 NKRF VAT1 CASP2 TRIB2 PRPF39 GLUL TIA1 CENPT LTO1 LLGL2 ZNF740 TRAPPC5 TRIM65 RERE PRSS57 ITM2B CUTC PTBP1 LYRM7 COMMD4 HMGN2 USP19 SETMAR ELN CENPV GTF3C4 VPS26B ANKMY1 DMAP1 NARF PSMD2 GALK1 MPHOSPH9 POGK GPS1 LMBR1L SLC39A10 PSD4 CELSR3 CYBC1 MEMO1 DNAH1 ITGB1 PDE6B GNB1L SLC75A1 TROAP SPRYD3 MON1B SETD5 GAA FAM219B PI4KA HYAL3 CLINT1 SMC4 LMBR1 PFKL EIF2B5 PLPP5 DMAC2 INCENP MCM7 CCDC30 TIMELESS RAB43 PPP4R3A MAPKAPK3 RGL4 CDK11B YY1 MRPS6 SSB RNPC3 EOLA2 CSTF3 HLTF CCT2 CDC42SE1 PC ACTMAP BAZ1B DHX38 WAS XAB2 SRSF3 COQ8A PCID2 ARHGAP33 COPA RCC1 RBM17 AMER1 TMUB1 MAT1A RPL23A DPH7 MEF2D DNPH1 MYCBP2 TINF2 MAP4K2 AKIRIN2 MYBBP1A NFRKB COG8 MSH2 FKBP1A DCAF8 IST1 SMUG1 SHARPIN PQBP1 UBA52 ZNF747 PPT1 CARMIL2 GOLM2 AP2M1 TOMM40L UBR4 WAC RPL18 CDK9 LPIN2 PPP1R3E MZT2A ZC4H2 PHYKPL PIGS PARP6 VPS13A RHOBTB3 STIL TMEM170A ACD INF2 DDX42 ADAMTS3 USP39 PSME2 ZNHIT6 CYC1 ZNF7 USHBP1 PAFAH1B1 SERPINB1 WDR77 VPS16 OSBP2 DR1 ELOVL6 RUNX1 PTMA ITPKA DDX41 IMPACT MICALL2 RPS26 PXN RPS6KB1 BLOC1S1 ARHGEF1 CPNE1 EDRF1 QSER1 PCED1A SRSF9 TRIM13 TNPO2 PPID COX4I1 ANKZF1 TPGS2 ALG3 NUDT22 WDR83OS REEP4 ARID3B MSL2 KHDC4 MFAP4 SLC35C1 SAMD10 PDCD6IP QRICH1 UBP1 SSH2 ZNF592 PPFIA3 CHCHD1 GSPT1 TANC1 MFSD1 SRSF5 ABHD8 GAL3ST4 NABP1 RAD23A HSD11B1L NECAP2 C18orf54 SLC29A2 KMT5B ZNF10 UBE2M WDR26 INTS13 HP1BP3 NCOA2 RNFT1 INO80E ZNF148 CRTC2 ANKRD10 CCT6A NELFCD SHPRH TMOD3 CAMSAP1 SLC45A3 TESC ERCC5 SIAH2 MYD88 EIF3E CCDC106 TP53I13 SLC8B1 UBE2E1 MED23 PISD YBX1 SAFB2 CDC16 SQSTM1 NAA60 FAM50A CD74 MAPKAPK5 DUS3L CERS2 ZNF692 CALCOCO1 EVA1B DNM1 DDAH1 PIN1 CAT MARVELD1 DDX51 ADD3 KIFC2 H2AZ2 EWSR1 BCL11A C8orf33 TNFSF13 ERAP1 RSRC2 TSSC4 TEP1 CMTR1 HSPA14 ABCD4 TENT5A SH3GLB2 SNRPA TMEM214 RPL30 GMFG LAS1L STRIP1 CRAMP1 CDK3 HDAC1 TNFAIP2 TCEAL1 DEGS1 TBP ZNF12 DNAJC9 PAX8 PTK2B KHSRP AGAP3 MPZ FAM13A ZNF394 DCAF7 CNTROB ZNF580 PCBP2 CNIH4 CISD1 CASC3 RACK1 ZYG11B CMTM1 PHACTR4 HNRNPAB PNISR SNORC DDX23 THBS3 SFXN4 NFKBIZ TYW3 DAPK1 UFM1 MED28 ZEB2 APPBP2 CD164 PPIF ELOVL1 MICALL1 PIDD1 ZXDC LSG1 SRGAP2 U2AF2 MYO1G CRKL MCM5 PHPT1 UBAP2L TAOK3 SCRN2 GLT8D1 TRIM74 TBL1XR1 RPL7A C1orf174 TEKTIP1 NOL6 PSPH B3GALNT1 FASTKD4 SLC39A13 NAGA GOSR2 ARF5 ATP5IF1 ZNF296 TONSL TMEM80 STAT6 MED6 ELP5 ACTG1 SORL1 QARS1 SLC25A23 DCAF11 RPL12 PHF10 TMEM91 TYW2 PPA2 NIT2 HOMER3 ZNF598 WDR74 BCKDHB COPS5 RPS18 CRACR2A CLTC WTAP LRR1 RASGRP2 CBX8 CNOT7 ANKRD36B ARFGAP1 IL18BP ZSCAN21 TRABD TPP2 RBL2 MFNG XPOT OSBPL7 ZNRD2 MYO1F CCNL1 LRWD1 TMEM183A PLEKHG6 MED26 SACS MED12 KCTD15 ANKRD13D OS9 INPP5D ZWINT DFFB SRSF1 NR2C1 GPHN INVS TRIP13 EMD POMT1 ZNF76 TRIM28 HNRNPA1 PLEKHG4 CDC7 GRK6 NCR3LG1 BAZ2B PDLIM5 IDH3B DOCK8 PREB CYBA KLHL6 ARHGEF9 UBL4A DNAJC16 P3H4 RAN AHRR SNX19 MMRN2 PHF6 RRBP1 ACAD11 TMEM165 RPL5 ZYX BAIAP2 PSPC1 NONO SYCP2 ZDHHC18 STAT5A GMPPB ATXN7L3 ZMYM3 ZNF706 MAPK14 PIGV TCP1 NAT14 EME1 DEK CMTM4 GSTM3 ORMDL1 CFAP410 TMEM184C PAPOLA ACSF3 GAMT FZD6 SPEN RPS27 CHD3 GPHRB TSHZ1 UBE2G2 MPO GRK2 FAM217B CNBP TMED4 FHOD1 SEC14L1 SLC3A2 GGTA1 SCARB1 STYX GSK3A DPP7 RNMT RANBP1 TANGO2 MIIP TARDBP SERTAD3 HDGFL2 SLC35F5 DLK1 FOXRED2 APEX1 GSTP1 RFXAP STK25 SIRT7 HMGN1 PSMD10 DNM1L HEXA MRPL9 XPR1 M1AP SIDT2 RCN3 TMEM268 JOSD1 RPL24 DDX39A DNMT3A HDAC2 SGSM3 NEURL1B CAD COG4 EXOC7 PSMA4 PAG1 RECQL5 ZNF420 CDC42EP4 D2HGDH LBHD1 PPIA FBXL15 ZSWIM8 GTPBP2 RPL36A-HNRNPH2 NOL7 SLC33A1 TIAL1 ATP2B4 RGP1 TSEN2 LBR ATP5F1D ABTB1 NUMA1 FAM204A DICER1 GTF2H2 PAWR CCAR2 MRPL30 ZFYVE1 SSR1 NDRG1 NKTR GNL3 CXXC5 PGK1 GNPDA1 ANAPC10 PPP1CA SPHK1 AKAP8L MRPL34 TOP2A RFX5 CLK4 PIGG APH1A SEMA4G ZMIZ2 ATP6V0B SUN1 CUEDC2 TRIM41 FMNL1 IL17RC C21orf58 CERKL MAX DGCR8 PPP1CC FBXO9 SNRPD3 ZMYM2 MYL6 TRPC4AP MPDU1 RPUSD3 SRRT SEC31B CHTOP NUCB2 RABL2B SLC17A9 ACAA1 DELE1 LUC7L FTL ENOSF1 MEGF6 FCGR2A PTGES2 CD247 CACNA1C RELL2 NABP2 MDN1 MNMIP1 H3-3B PPP6R1 TSPOAP1 PPRC1 YARS1 ADAT2 CELF2 PPP6R2 NAGK STMN1 TRMT2A SF1 ISCU MED8 BET1L EFCAB10 RANBP2 ITM2A TXNIP POLE SATB1 ANAPC5 GOLGA3 ADSL RPS25 ANKRD28 SBF1 WBP2 RFX7 MLX ZNF324 ECHDC2 ISG20L2 FBRSL1 REST KLHDC4 PNP MYL12A CEP68 RPL13 FAHD2A RPL27A PDAP1 DNASE1 CCSAP RPLP0 PIAS1 KDM5C GLYR1 TRA2B SLC35B4 UNC50 CSDE1 RCAN3 TPM3 AMT ETS2 RAB3GAP1 MAP3K13 KPNA3 TUFM USP34 DNAJC5G ZDHHC20 ARMC8 CSF1R FGF11 KIAA0586 POLG2 CAMK2G ZRANB2 RPL17-C18orf32 PNN DTD2 ODF2 ZNF710 GRSF1 PTPN1 ZNF766 RECQL4 MAN2B1 ZNF865 ADAT1 GLA GSTK1 HNRNPD LRP3 STX3 NSUN2 CSF2RB TARBP2 PRKD2 ANXA6 FEM1B KATNB1 RELA BCLAF1 HES6 NDOR1 ZNF662 CGGBP1 CYTH2 CDKN1B WDR13 RBP5 WDR27 HSP90AB1 TMX2 MINDY1 ADGRB1 DPY30 OGFR DIDO1 TOP2B HHEX TM7SF3 RPS14 TSC22D1 SPI1 LTV1 PABPN1 SHLD2 PYCR2 SLC35E2B CTDNEP1 PTGER2 KLHDC3 DCLRE1A FBXW9 KLF6 NRN1 ICA1 CHTF18 MCL1 MPPE1 ACCS NADK MBD4 APBB3 PLCB2 SAV1 PLAU CYP2R1 TAF1D DUSP22 DOC2A ATP5MF-PTCD1 RAB37 VPS4A STIM1 PSMA3 PSME1 IPO13 ACADVL PAXBP1 YBX3 DOK1 CBL CCPG1 CRBN CCNY TMEM205 MDM2 CCS AP5M1 C11orf98 RBM28 CHKB SLC22A16 BCL2 YDJC HNRNPA3 HDAC6 ITGA5 CKS1B TLCD3A SRSF10 TCF25 RABL2A BAIAP2L1 BUB3 MARS1 NAF1 NANS STRADA NUDT18 SF3B1 PLAGL1 KIF3C ALS2CL ATP5F1B SLC38A10 RNF157 HAUS3 AAAS RNF166 MRPS15 RPA2 NOL4L ENG ERCC3 SUGP2 UQCC2 PEX11B LY75-CD302 PODXL2 TLK2 WAPL SLC35H1 MAFK EIF2S3 PDCD2 KAT2A CPNE7 METTL13 SS18 SLC9A6 PHF23 PTPN7 UBA1 EPHX1 UBAC1 DHRS13 SEC24C KDM1A EIF5 BCL2L2-PABPN1 NPM1 MVP PCNX1 DDA1 ZBTB47 PDE7A NARS1 PRAM1 RPS19 SPDYE3 GIGYF1 TMEM250 ORC4 ZFYVE19 RSU1 PANK2 BRCA2 IMPDH2 DKC1 RPL41 IQGAP3 RER1 RSPRY1 FBXL14 MEF2A TUBGCP6 PIEZO1 RPL6 ZNF281 CTNS IL4I1 MAN1B1 MED22 NLK H6PD PARG ZNF574 LDAH ZBTB35 CCDC88C CIAO1 CCNL2 TAPBPL SIVA1 METTL17 ALKBH6 POLR1C CCT3 CD46 PSME3IP1 BLTP3A AP3M2 MAZ HMG20B EMC10 LDB1 FNBP4 GAPDH TMEM79 PLD1 DIMT1 JTB ZCCHC14 STYXL2 PBLD TSEN54 TXN2 C17orf67 MRPL35 GNPNAT1 ENTR1 L1CAM HGS GAREM2 RPL7 C11orf58 IGBP1 SMARCD1 DGKZ LGALS9 USP36 KPNB1 B3GNT5 TESMIN ATOSB ATG13 NUDT5 EXOSC9 ZSWIM9 DCAF15 MED21 CEP95 RAD9A COPS6 RCN1 MTMR1 FPGT TRIM16 SFPQ BCL2L2 CAPN3 PA2G4 FAM193B CLPP USF1 MED16 MAN1A2 FEN1 RSKR HNRNPH3 UNC119 MRPS7 ARGLU1 TJAP1 ERI1 GGA3 ARHGEF18 PCCB CNDP2 PRKRA ELK3 RIF1 PRDM8 KMT2D PYGL SEH1L RBM3 CHID1 RALGAPB WSB1 CDK11A EIF4G2 EDC4 ACOX1 PRMT1 LAMTOR1 PRP4K ZMYND19 LIMD2 CDCA4 KCTD7 ATAD1 PHF8 GGH TFCP2 TEPSIN TMEM147 FOXO4 NRXN2 TACC3 PEX5 MCUR1 FES SNX20 SMIM13 TRAP1 PNPT1 WDR5 BAHCC1 SLC37A4 AKAP19 HINT2 SNX5 C2orf42 FBXO22 TARBP1 APC2 MINK1 KHK YIPF3 XPO5 SAC3D1 GSS TCIRG1 LRCH4 TMC8 COPS7A UBL5 TRIM35 SETD6 HMGA1 ALKBH5 ARRB2 RASSF4 ZNF438 PPAN-P2RY11 HM13 FAM76B MLLT1 DAZAP1 SLC25A3 TTC31 CERS1 LAMP2 SLC25A36 ARFGAP2 NDUFB10 PES1 FAABTP PFN1 MSL1 NPAS1 SEC23IP PCNT SH3PXD2A GUCD1 ARFIP2 DCLRE1C CD34 PDCD6 EXOSC10 ZNF286A MAT2A CKAP2L ARAF ALDH4A1 TAF10 RGPD2 RNF214 RPS5 SC5D STT3B ACAD10 RFTN1 SLC5A6 CCZ1B KCNN4 FCGRT PRR11 NISCH LASP1 SMARCD3 ATG4B KRTCAP2 ARPC2 KRABD1 ASTE1 EIF2B4 NADK2 IPO8 BABAM1 SRPRA NCDN SLC18A2 ANKRD52 POLR2H PTCD1 VPS9D1 LRFN4 ZNF783 CLEC12A CD63 CLASRP PRRC1 PLEKHA2 PNPLA2 NPLOC4 CD37 PSRC1 BTK NSMCE4A MIEF1 SEPTIN9 IRF5 GNAI2 SOCS2 TTC14 MKNK2 IGFBP7 TNKS2 NAA40 RALBP1 SEC61A1 MBD3 NADSYN1 GRB2 SPC24 DDB1 EEF1B2 RAB34 MFSD12 ZCCHC2 SLCO4A1 GPR137 CCZ1 PSMD6 MFSD8 TRIM14 PLCL2 MAGED2 TAOK2 GRIPAP1 RPP14 WDR37 ZNF550 ALKBH2 FLYWCH1 PRKAA1 TMEM33 SNX12 HSP90AA1 RPL29 DET1 MEX3C EIF3A LRCH3 CEP85 SV2A SLC38A12 MTFR1L PI4KB DCLRE1B MAPK1IP1L M6PR BIRC2 CDCA7 IPO5 TECPR2 CFLAR RBM8A HSH2D ZNF655 IQSEC1 ATP5F1C NXF1 RABGGTB ZNG1B ZNF282 STXBP2 CTSZ CS PYGB MIB2 PELP1 PRMT2 COASY IP6K2 ZNF644 RPS7 NCK1 COQ10A ZDHHC6 CLSTN1 METTL5 IARS1 MYL6B PLCG1 CEP44 GPAT4 CTHRC1 ARHGAP4 CCDC88B EIF3M CHEK1 UFD1 YTHDF2 NACC1 HECTD4 SPATA20 FANCG ZNF213 TEX30 PRR12 IVNS1ABP ATG16L2 TM7SF2 UCKL1 NAPA ZNF516 ZNF480 PPIH EEF2 RRM2B FKBP2 SPSB2 SRSF7 NIPBL BAX KIF2A HDAC10 ILF3 TCP11L1 TXNRD1 FBXO8 CUL4B USP11 OGA MXD3 SSBP4 RAB44 DDX11 TYK2 ICMT SLC43A3 EIF3B FMC1-LUC7L2 FOXK2 PARP8 ARSD FGFR1OP2 IL17RE HSPH1 TBC1D2B USP21 AMACR HPS1 CHFR ZNF174 RAC2 MRPL4 RTL10 CWF19L1 AMN TUBGCP2 MARK4 MANBA FASN MYO18A SPAG9 CDK10 USP33 GPR162 NREP LRRC51 MTCH1 NOP14 PTPN6 RBBP7 HSDL1 RIMKLB ENGASE CRISPLD1 KLF16 DIS3 DDX17 GTPBP3 COCH ARID1B NSMF FKBP4 VSIG2 EHBP1L1 POLR3C TMCC1 ATP5MK TCERG1 RBAK GTF3C5 JPT2 ATP8B3 ZNF621 ERLIN1 SRRM2 DHCR24 MRPL55 RPL28 TGFB1 SPOUT1 RPAIN AGPAT2 EDF1 RUSF1 MRC2 RAB11FIP2 IDI1 STOML2 SGSM2 TIMM50 NOL11 TIMCC TFDP1 PLPPR3 POLR2B COQ8B DGKG MARCHF6 ZBED5 ABHD4 LAMA5 ORMDL3 NT5C2 C5orf24 CTSF FBXL6 TTC1 P4HB DNAJB12 FHIP2B MNAT1 QSOX2 THOC1 ADD1 SLC9A1 CCT5 MRPS27 MAP3K8 INTS6L ZNF430 EML3 SUPT7L TPM4 SMCHD1 MAP3K10 ACAP3 ENDOV METTL4 SLC66A2 CLEC11A BET1 SH3BP1 MCF2L2 MTG1 PCNP PDCD5 RUFY2 NMT1 PDE4B SIRPA RPL38 XPO1 MACROD1 PRIMPOL NBEAL2 SH3YL1 RPL36 NCKAP1L CALR DDX49 C3orf62 RGS14 RPL22L1 PJA1 TAFAZZIN ESPL1 ZMYM6 CLCN7 ING4 BST1 RPTOR E2F4 NUCB1 OTUD5 RPL37A UBE2D3 USP14 ZFAND2B SEC62 MRGBP ECPAS MXD1 C22orf23 RPS6KA4 WDTC1 RPS11 SLC19A1 CREBZF TSC22D4 SLTM GFI1 PTRH2 MIF4GD P2RX1 ZNF717 ARMH1 MTHFD1L IRF8 COQ4 AMPD2 FLNA RBM5 TOP3A MAF1 SS18L1 OGFOD2
Column: 41467_2020_20848_MOESM8_ESM.xlsx-Supplementary_Data_5-Supplementary_Data_5_List_of_retained_introns_detected_in_the_transcriptome_of_Kasumi-1_cells
Caption: Using our pipeline, we developed a list of non-overlapping genomic fragments by analyzing **5**  Supplementary Data 5

Paper: PMC7822815 (part 3 of 4)
